Paper: PMC13740505
Source: Rummagene, which extracts columns of genes from supplementary tables. Genes are given as human symbols even where the study used another organism, and not in the table's order.

Column: v1.xml-Table_3-Stain
Genes (11): AMACR, FH, INSM1, ISL1, KIT, KRT7, PAX8, POMC, SDHB, SYP, TFE3
